Gene lists read by software from the paper's tables and supplementary files (Rummagene). Names were converted to human gene symbols, whatever the organism studied; row order is not kept.

Genes (6): BAG6, C6orf47, CLIC1, GPANK1, MSH5, PRB3
Column: peerj-10-13684-s002.xls-patients-Unnamed_1
Caption: Deidentified patient data  Click here for additional data file

Paper: PMC9285469
